Paper: PMC13543195
Source: Rummagene, which extracts columns of genes from supplementary tables. Genes are given as human symbols even where the study used another organism, and not in the table's order.

Column: v1.xml-Table_1-STX3
Genes (10): C4BPA, CEP85, CHMP4B, CORO2B, HIBADH, KIDINS220, RUVBL2, SNRPD1, THG1L, TIMM44

Column: v1.xml-Table_1-BOTH
Genes (5): CS, PKN3, SERPING1, SETSIP, SLC1A3

Column: v1.xml-Table_1-Unnamed_4
Genes (7): AGT, AMBP, CPN1, KDELR2, LRG1, NSF, SERPINF1

Column: CBF-44-e70294-s003.docx-4-Interactants_Of_STXs
Genes (8): AMBP, CHMP4B, CORO2B, DNM1, KDELR2, NSF, PKN3, SLC1A3
